Paper: PMC9595563
Source: Rummagene, which extracts columns of genes from supplementary tables. Genes are given as human symbols even where the study used another organism, and not in the table's order.

Column: pbio.3001805.s002.xlsx-S5g-gene
Caption: Figs 2B and **S2B**  The individual numerical values for the following figure panels: Figs 5A-5E, S5A, S5B and S5E–S5H.(XLSX)  Click here for additional data file
Genes (8): CD200, ENAH, FAP, FRMD6, MAOA, PRRX1, SOX4, VCAM1
